Paper: PMC11193040
Source: Rummagene, which extracts columns of genes from supplementary tables. Genes are given as human symbols even where the study used another organism, and not in the table's order.

Column: mmc1.docx-1-Protein
Genes (8): HBE1, GRN, SHH, IGFBP4, MMP14, CLSTN3, HBB, HBD

Column: mmc1.docx-2-Protein
Genes (16): C1QA, F13A1, MMP25, PECAM1, ADIRF, RHOC, UBA7, ENSA, ECM1, BTD, APOB, ARPC2, ABI1, THRB, NPR2, ALDOC
